Paper: PMC11178548
Gene lists read by software from the paper's tables and supplementary files (Rummagene). Names were converted to human gene symbols, whatever the organism studied; row order is not kept.

Column: jci-134-175033-s161.pdf-0-ANTIGEN
Genes (10): CD163, CD4, CD68, CD8A, GFAP, ITGAX, MRC1, P2RY12, PECAM1, STING1
